Gene lists read by software from the paper's tables and supplementary files (Rummagene). Names were converted to human gene symbols, whatever the organism studied; row order is not kept.

Genes (10): COL3A1, FBN1, KAT6B, LZTR1, MMUT, PAX5, PTPN11, TP53, USP9X, WT1
Column: mmc2.xlsx-P_Var_main_table2-Unnamed_22; mmc2.xlsx-P_Var_main_table2-Unnamed_23

Genes (5): CHEK2, KCNJ11, MUTYH, PRKN, TNFRSF13B
Column: mmc2.xlsx-P_Var_supplementary-Unnamed_22; mmc2.xlsx-P_Var_supplementary-Unnamed_23

Paper: PMC12800821
